Paper: PMC7428744
Source: Rummagene, which extracts columns of genes from supplementary tables. Genes are given as human symbols even where the study used another organism, and not in the table's order.

Column: mmc2.xlsx-Fig_3A_WGCNA_Gender_Modules-SYMBOL
Caption: Supplementary Table 4
Genes (343): TMEM31 FUNDC1 GLRA2 PLS3 PNPLA4 BRK1 NPR2 RPS4Y2 KIAA1210 SSX4B CDY2B ARSH TEX13B VSIG4 SYAP1 SSX4 SLC40A1 GPR119 ZCCHC13 RGN GAGE2B DDX3X GAGE8 SMARCA1 GABRQ SPANXB1 F9 DDX3Y EIF2S3 GRPR USP9Y CENPI GAGE12B RLIG1 F11 BMP15 STEEP1 TBL1Y CT47A8 ZNF711 GNA11 BPY2C RTL4 MAGED1 NDUFAF2 SSX7 HSFY1 AMOT ZRSR2 GAGE12D NCR3 ZSCAN12 NUBPL NLGN4Y MAGEB10 MAPK8IP1 GAGE2E CT45A6 CT47A10 ZFY MAGEA9B CISH STS SSX3 AK4 MAGEA1 ZFX SYTL4 PASD1 SSX2 CDKL5 CT47A3 EIF1AY MAOB NOCT GK GCNT4 TSPY2 ERCC6L ASB12 TCEAL6 BEX5 DNAJB12 WNK3 TRO FAM47B ZNF630 TRIM69 CDY1B CNGA2 NPDC1 CA5B HK2 KDM5D DYRK4 ARMCX5 PTCHD1 MUL1 UBE2NL MAGEB5 GRIA3 TCP11X2 CD40LG LOC105369669 HSFY2 TENT5D PLAC1 PLP1 IFNA7 GABRA3 GAGE12E GAGE12H TMSB15B GAGE5 BPY2 SMC1A CAPN6 RPSA2 RNF128 GAGE4 DACH2 EFHC2 KIF4A SDHD CT45A8 CDX4 AKAP4 TSPY10 GAGE2D CT45A10 EOLA2 SSX2B CT47A6 GAGE12F RGP1 CT45A7 CT47A7 PGM5 RBMY1F HMGN5 GPAT3 GAGE12C SPIN2B DCAF8L1 AMELY DGAT2L6 FAIM ADGRG4 ZNF157 AFF2 RFTN1 SAGE1 DAZ1 LRCH2 MID1 SPINT2 RTL9 SPANXC PAK3 CFAP47 MAGEB2 GEMIN8 SPIN2A RADX RIBC1 DAZ3 CXorf38 GABRE EYS GYG2 TCEAL2 GPR82 TSPAN7 GAGE1 ZNF155 OCRL KDM5C XAGE1B NXF2 NOX1 ZDHHC9 NAA10 CLCN5 TNMD SOCS2 CT45A5 L3MBTL4 SERPINA7 CT47B1 ZNF75D DCX GAGE12G CCNB3 JHY CLDN2 GAGE10 PODXL FAM156B XAGE5 CT47A1 CT47A11 RBMY1D GAGE2A RBMY1E SEPTIN6 AMER1 SSX5 PRY2 CT45A2 OR2A4 LHFPL1 SSX1 LONRF3 FAM9C GAGE13 IFNA14 EIF2S3B GAGE12I CT47A12 DAZ4 PFKFB1 CDY1 ADGRG2 OPN1LW FHL1 ACE2 SPANXD HEPH PRRG1 NXF2B KLHL4 MAGEA9 SLC35A2 ZNF687 TSPY3 LYSMD4 ALG12 PLEKHB1 CT55 VASH2 SH3BGRL2 SPANXA1 TBX22 CT83 DAZ2 PSG3 POF1B PIN4 EPHX4 SPANXA2 RPS4Y1 BPY2B RBMY1B ASB9 GPM6B SMPX TMSB4Y PIR TRPC5 FRMPD4 ZC3H12B ERV3-1 RBMY1A1 GCNA SATL1 ECRG4 DUSP21 TSPY8 PRY GK3 ACSL6 ARSF ARMCX6 FAM156A NKRF PIGG SPANXN1 MEIKIN CT47A5 CT45A1 TSPY4 RPL10L NXF3 CT45A3 EIF1AX UTY ARMCX5-GPRASP2 PRKX GAGE12J PUDP GAGE2C CFAP20DC CT45A9 RBMY1J ARMCX4 CDY2A TMEM47 TEX2 TCEAL3 PEX12 MORC4 TCEAL4 GAGE6 ZNF674 HECTD4 FOXR2 CT47A2 CDK16 SCML2 PPEF1 H4C16 CYP2C19 CT47A4 AWAT2 PHYH GAGE7 MAGEC1 ZNF709 DMD OR5K1 PCYT1B CD99L2 DDIT4 MAGEB16 PHEX MAGEE2 AKAP14 THAP5 HS3ST3B1 PHKA2 TXLNG KDM6A XAGE1A FAM133A CT47A9 ITGB1BP2 OPHN1 OR13H1 GPR50 ZBTB26 PAGE4 ATXN3L TSPY1

Column: mmc2.xlsx-Fig_3Bii_WGCNA_Gender_Module-SYMBOL
Caption: Supplementary Table 4
Genes (26): KDM6A TMSB4Y SVBP ZRSR2 COL6A2 ZFX CA5B DDX3X RPS4X EIF1AY UTY HSFY2 DDX3Y ANOS1 PUDP MAP7D2 KDM5C RPS4Y1 EIF1AX AJAP1 USP9Y KDM5D AFDN TXLNG EIF2S3 ZFY

Column: mmc3.xlsx-Supplementary_Table_2-Unnamed_1
Caption: Supplementary Table 5
Genes (213): ITGAV SLIRP EMB UBP1 TMEM109 ADD1 WNK1 KLF3 CAPZB SNRPD3 ENTPD1 TANK DDX39B EEF2 RPS16 SERPINA3 KLK6 ETS1 PDLIM1 RPL8 IFIH1 CPSF2 ATP6V0B NFATC1 TBC1D22A LGALSL CCT5 ABLIM1 LMAN2 DTX1 CDC42SE2 CD1D SELENOT TTC39B HEXA VPS37A LAG3 IL17RA MAT2A NDFIP1 RBM39 NUMB ISG20 RNF11 LCLAT1 TOR3A AKAP8 PTGER2 KLK8 TRIM25 BZW1 PIK3CD SRPK1 NSUN2 HSPA8 CRYGB IRF8 S100A13 EPHB4 FKBP4 VAMP7 CXCL10 NFE2L2 EIF2S1 PRPS1 SH2D2A DOCK7 ATP6V0A2 ZFP91 PRXL2A PON2 RGS16 TUBB KDM3A PTPN6 GDPD5 UBR4 CD7 FASLG NR4A2 DGKA SEPTIN4 USE1 CD9 CCT4 SUPT5H SCIN RACK1 SPOCK2 IFNAR1 SKP1 CRLF3 RTCB LAT2 PENK ETF1 TMEM50B GAS2 SARAF ABCE1 CHL1 GDF3 CA2 MX1 CPA3 ARHGAP1 LBR OSBPL11 CCL4 SNX4 ZNRF2 GPR65 COLGALT1 PDHA1 CCRL2 CCT3 TUBB2A PAWR PITPNC1 PPP2R5A COCH LILRA4 ITGB7 TMC6 RPS3 GM2A TCEA2 CASP3 SS18 TRIM47 RAP1GDS1 ASCC1 CIT ARHGEF1 PLSCR1 NME2 CPT2 STK38 SIAH1 RPL10A RPL13 MAP4K4 ITIH5 CTLA4 KLF13 BNIP3L EOMES EEA1 SEMA4A MEOX2 CD160 RBM38 TCEAL9 ATF1 ANAPC5 MAPK8 UTP4 STEEP1 TNFRSF9 HMGCS1 SGK1 RPS4X NPTXR ROMO1 GPD2 KLF2 ART3 TCTA RPS7 RPS3A ACP5 ICAM2 GTF2I RCN1 PDCD1 UBE2T SHKBP1 LEF1 ACSS1 ACADM CCT8 KCTD10 IER5 MACF1 JAK3 GUCD1 PBX3 SATB1 RPN2 KCNN4 TNFRSF1A BUB1 SDHA PTGER4 ARHGAP45 RPL3 C5orf34 PLIN2 CYTIP CASP4 MDFIC CD244 ADCY7 TWF2 SPP1 CLK2 ADGRG1 ADH5 MKI67 PLD3 SNRPB2 PAK2 PTPN13
